Paper: PMC6751173
Source: Rummagene, which extracts columns of genes from supplementary tables. Genes are given as human symbols even where the study used another organism, and not in the table's order.

Column: 41598_2019_Article_49967.nxml--L
Caption: integrative analysis methods in two cancer studies, which are shown in Tables 4 and **5**  Top 20 genes selected from different integrative analysis methods in lung cancer datasetHTN3OR1G1GH2MYH1MLNR*TRBV10-2ZNF107DCCPHEXIGHE*FAM120C*KLHL21GGT5FAF2*ADAM3A*BRD7P3*MFSD11TRPC3AMELX*MASP1
Genes (12): AHCYL1, ANAPC10, APOO, CCNC, KPNA5, MRM2, NUBP2, RHCG, SMG8, SRD5A2, TRIM13, UTRN

Column: 41598_2019_Article_49967.nxml--L_1
Genes (13): ACO1, AHCYL1, ANAPC10, APOO, BANP, CCNC, KPNA5, MRM2, RHCG, RIMS2, SMG8, TRIM13, UTRN

Column: 41598_2019_Article_49967.nxml--SPL
Genes (10): CAMSAP1, EXD3, MASP1, NEUROG1, OR12D3, OR1G1, PITPNA, RBM15B, TRAM2, TTN

Column: 41598_2019_Article_49967.nxml--Ensemble_EN; 41598_2019_Article_49967.nxml--LEN
Genes (10): CARHSP1, EXD3, MFSD11, NEUROG1, OR12D3, OR1G1, PITPNA, RBM15B, TRAM2, TTN

Column: 41598_2019_Article_49967.nxml--MVSPL
Genes (10): CARHSP1, EXD3, MFSD11, NEUROG1, OR1G1, PITPNA, RBM15B, TMX2, TRAM2, TTN

Column: 41598_2019_Article_49967.nxml--L1
Genes (10): CARHSP1, EXD3, LRCH1, MFSD11, NEUROG1, PITPNA, RBM15B, TMX2, TRAM2, TTN

Column: 41598_2019_Article_49967.nxml--Unnamed_5
Genes (6): CARHSP1, MASP1, MFSD11, OR1G1, TMX2, TTN
